Paper: PMC8597957
Gene lists read by software from the paper's tables and supplementary files (Rummagene). Names were converted to human gene symbols, whatever the organism studied; row order is not kept.

Column: tbab023.nxml--Unnamed_1
Caption: last 2 years, with three ADCs approved in 2019, an additional two in 2020 (**Table 1**)  Approved ADC to dateCD30HER2CD22CD33CD79BNectin-4TROP2BCMACD19
Genes (8): ERBB2, TNFRSF8, CD79B, TACSTD2, CD19, TNFRSF17, CD33, CD22
